Paper: PMC9559970
Gene lists read by software from the paper's tables and supplementary files (Rummagene). Names were converted to human gene symbols, whatever the organism studied; row order is not kept.

Column: main.nxml--Gene
Caption: single-nucleotide polymorphisms (SNPs) were selected on the basis of their association with AMD risk29,30 (**Table 12**)  Nine Selected Single-Nucleotide Polymorphisms Included for Genotyping in this Study that Have Been Associated with Risk of AMD Development or AMD ProgressionAPOEARMS2-HTRA1ATF7IP2C2-CFB-SKIV2LC3CFHMMP9TNR
Genes (6): MMP9, CFH, C3, APOE, ATF7IP2, TNR
